Paper: PMC11193844
Gene lists read by software from the paper's tables and supplementary files (Rummagene). Names were converted to human gene symbols, whatever the organism studied; row order is not kept.

Column: v319.xml-Table_2-HumanGeneName
Genes (54): IFT140, KIF17, BBIP1, DYNLL2, BBS1, WDR19, IFT46, IFT22, TTC21B, KIF3A, IFT70A, DYNLT1, DAW1, IFT56, IFT74, TTC8, DYNC2LI1, IFT122, WDR35, TULP3, BBS5, LCA5, DYNLRB2, KIF3B, IFT172, KIFAP3, IFT54, LZTFL1, IFT27, IFT80, IFT88, BBS7, BBS9, IFT38, DYNC2H1, TTC21A, BBS2, IFT57, ARL6, KIF3C, IFT52, DYNLL1, IFTAP, IFT43, IFT20, IFT25, DYNLT2B, DYNC2I1, BBS4, IFT70B, DYNC2I2, DYNLRB1, DYNLT3, IFT81
